Paper: PMC5966898 (part 1 of 2)
Gene lists read by software from the paper's tables and supplementary files (Rummagene). Names were converted to human gene symbols, whatever the organism studied; row order is not kept.

Column: 13073_2018_545_MOESM2_ESM.xlsx-Pattern_Marker_Genes-Unnamed_1
Caption: In this heatmap of CoGAPS PatternMarker genes, we observe that only three patterns (EP1, EP**2**)  Table S1. PatternMarker genes for the expression and methylation CoGAPS patterns and list of genes with significant anti-correlation between gene expression and methylation. (XLSX 117 kb)
Genes (1053): C5AR1, KCNIP2, CNTD1, TOMM20L, SMPD3, ENPP1, PPM1N, FBXL22, MEP1A, NNAT, GALR2, LARGE2, SDSL, EIF3C, COTL1, DZIP1L, PP2D1, PWWP2B, CYB5A, RLN2, SSTR2, ATP1A3, YDJC, NOSTRIN, GNRH1, PDLIM7, ACACB, POU3F3, RNF166, SLC16A8, STON1-GTF2A1L, RASL10B, PRDM13, DOHH, TRIOBP, H2BC13, SPATA25, P2RY11, TMEM150A, SLC25A19, FBXO43, KLF1, TTC9B, SEC31B, TP53, SFMBT2, SP9, CELF5, CBS, SLC26A7, OSBPL7, KCNQ4, LILRB3, TPGS1, ZNF681, CELSR3, USP49, MZT2A, SPDYE5, LTBP3, LIPT2, UGT2B15, LTC4S, NRROS, BATF3, SORCS3, PRDM5, ZNF397, SLC19A1, PLP1, PALM2AKAP2, PROX2, RUMY2, SVIP, H4C5, PTPRO, GABRR1, STAMBPL1, OXGR1, GJB7, NRTN, NOG, LRP8, GNAT2, KCNJ13, SHD, WNT8B, NEB, NECAB3, FXYD7, NEURL2, TSSK6, C11orf16, PRKD1, LGALS4, DLX5, H3C14, PHLDA2, TUSC1, ADORA2B, SIM1, ASNS, SLFNL1, ZNF671, MACF1, CISH, PLEKHG1, EID2B, RGL4, SCIMP, MAST1, TTYH2, MATN4, CEND1, NEK10, AASS, ANKAR, SLC16A10, SLC34A3, PON3, ZNHIT2, CCDC169, SPDYE2, IL12A, ZNF154, TACR1, DMRT1, PEG10, GAL, FAR2, HSD17B13, DUS3L, CCND2, SIX2, EXOSC5, CATSPERZ, ENOX1, CHEK2, NACA2, RPP25L, GLB1L3, ACRV1, ABHD10, MYO1H, MAP3K12, GNAZ, PRKG2, ISL2, SBSPON, ADARB1, DAND5, RNF157, PRDM12, F12, DNAH7, SLIT1, FLRT1, ZNF573, CFAP52, EXOSC8, SLC6A15, CATSPER3, YJEFN3, UBE2S, GPD1L, IRS4, AOAH, KATNB1, C1QTNF9B, GAMT, SPMIP6, ZNF93, ARHGEF2, RXRG, ZNF547, SLC10A1, KLHL31, NPFF, SLC14A1, GATC, CHST8, USH2A, RNF125, ABCG2, VGF, TFR2, LOC391322, CACNB2, PRKCD, FBXL15, SLC25A27, KLLN, MAP1B, HEXD, LYRM1, SYBU, LENG9, ATP5F1D, FAM78B, CCM2L, PUSL1, STOML3, HOXB6, VEGFD, GSC, C10orf95, ZNF555, ITGA2, GTF2H2C, MLANA, FBXL8, INO80B, PITX3, ZNF541, ZNF225, RPS28, SLC39A5, AKR7A3, DET1, PNPLA3, HOXC5, ZNF250, AJM1, FNDC8, GRB10, CPT1A, ASB14, ITGB1BP2, FGF13, LONRF1, APC2, ZNF780B, ACCS, ASTN2, TREX2, CXCR6, HOXC8, PDE5A, PROCA1, FAM186A, RARA, ZEB2, C19orf73, MEX3D, ESYT3, CDSN, AMTN, HSD17B8, PSMG4, PPIAL4G, NECTIN3, SLC22A1, DRD4, WNT10B, MCOLN2, ZC3HAV1L, DSEL, NKAIN1, ANKLE1, CALML3, MYLK4, SPDYE6, DSPP, SAMD4A, LRFN4, PVRIG, CHD5, MEST, ABCC11, LY6G5C, AKR1E2, OMA1, MMP17, ATP8B3, H2AC16, ANKRD13B, TRIM45, FADS1, CHRNA4, C22orf15, PRR7, CABP1, FOXL1, NR2F1, C5orf34, ATP1B2, LRRC24, CTCFL, PRR22, SLC26A1, HOXB9, C12orf56, MAP2K6, ZNF253, HOXB5, HRG, TTF2, FBXO10, GPR22, ICAM5, NEFL, TIMM50, REX1BD, TTLL2, FGFBP3, TERT, MTARC1, DYRK1B, CENPM, ASIC1, ABRAXAS1, HERC5, PPP1R35, DNAJB13, RUMY4, KLF17, CEMP1, KCNJ2, ISL1, TMEM161A, ZNF232, DEF8, MSH6, DNAH11, CYP2W1, H4C3, CHORDC1, LRRC46, ASAH2, GPR83, C20orf204, CARMIL2, DMBX1, EFCAB13, NPBWR1, ARL13A, ZIC4, H2BC3, SLAMF8, THAP3, DNAJC12, CPLX3, H2AX, FBXO27, EDNRA, CCDC89, CFAP77, PELI3, TLE6, CERKL, FAM86B2, DRD2, SLC7A2, RPE65, GPD1, PRB3, NUTM2A, MUC2, CCR6, CPZ, STAC2, NBEA, CSPG5, PIK3AP1, CHRNA10, ZNF704, RAD51C, H2AC17, LRP2BP, IL17RB, CCDC157, COMTD1, MEX3A, WDSUB1, PRSS53, SRM, QTGAL, ST6GAL1, COL11A1, GAS2L1, ZFPM2, FUZ, CPAP, MPND, SPDYE1, DDAH2, CMTM8, NPTX1, NT5E, FOXD4L3, ZNF580, CSAG3, BOP1, GPM6B, STC2, PLCG2, CC2D2B, SKA3, LRRC2, TRIB3, TUBB1, BRICD5, PPP1R27, ZNG1A, INSYN2B, PCDHAC2, GPT, CLEC11A, ASPNAT, FADS2, ZNF799, ZBED3, BGLAP, NDUFAF8, RAB40AL, NEFM, AKAP19, YPEL1, PCDHGB7, NKX2-3, KLHL23, CIT, KCNV2, VAX1, PCSK9, FAM234B, RSAD1, UCN, CHRNG, ZNF566, TFDP1, KIF9, SAMD5, FAM216A, PCDHGB4, TIGD5, RAP1GAP2, SMC1B, PABPC1L, H3C12, WNK3, BCL6B, ERC2, NOXO1, METTL27, DLL3, TRAPPC5, PROZ, CDHR5, FAM81A, LRRC37A, GMDS, TRIM49, ATAD3B, SAPCD1, NSMCE1, CAMK4, XYLB, SMAD6, HOXD13, ZNF524, TIAM1, RPP25, THNSL1, OR11H6, PADI3, LANCL3, SLC18A2, PDZD9, MXI1, SLC35E2B, HHEX, CHCHD10, DERL3, CELF2, C2CD4D, OTX1, SCLY, TPH1, PRKG1, ATL1, MIB2, GPR20, DNAAF3, B4GALNT4, KRTCAP3, NARS2, PLXNA4, CUZD1, PRH2, PLS1, TAS2R14, H3C2, ACOXL, TMEM200A, TNNI2, CR2, P2RX7, LTA, RNF182, CDX2, ABCF2, TAS2R5, DNAH12, LRRC70, HBA2, GCNT7, HCN3, CNGB3, LIME1, PPDPF, ABHD16B, CCDC13, IRF2BP1, ZBTB3, KLK14, C21orf58, CFHR4, H2AC14, SHC4, PTGES3, ZAR1L, RFESD, A4GNT, TRIM66, TAS2R19, CCDC73, OMD, ABLIM3, ADCY3, ARSG, SPATA2L, HES7, ZNF254, TMEM255B, ALKBH7, CPLX1, DMRT3, BLK, XRCC2, RHBDL1, GLI4, CLEC2B, CDCA7, P2RX5, NKX1-2, DNAJC25-GNG10, PDE1C, POLE2, AMIGO2, ASB13, LEFTY1, GOLGA8A, PRDM6, RAB40A, SLC34A1, C15orf61, MIPEP, NTHL1, CYREN, H2AC15, TUBE1, FAM110D, TMCO6, CDK11A, PARS2, LSMEM1, MRNIP, TRIM7, FIBIN, KLRG1, CACNA1D, UGT8, AGAP5, ZNF420, P2RX6, RAD50, TAS2R31, MAMSTR, CTH, RGS16, ILDR2, SCAND1, CCL26, GOLGA7B, DDN, CYBA, EVX1, PIF1, RHBDD3, EPHA5, RAB36, KLRG2, WDR97, THEM6, ASPHD1, SLAIN1, RRP9, TMUB1, CAD, RPRML, SAMD13, HPDL, ARHGAP44, HSD11B1L, OR2A4, SYT8, CHAD, SACS, PSPN, SPRY1, C17orf58, RDH5, PLCL2, MKKS, AQP11, BRCA2, MDK, IL12RB2, SPX, ZACN, NOS3, MYBL1, CENPH, ZNF543, QPCTL, DNAAF1, FRMPD4, CSAD, MEF2B, IMMP2L, CSDC2, ANGPTL6, KLHL29, PPP1R3E, ZNF579, STAC, ESR2, OTUB2, RIPPLY2, TF, F8A1, PLA2G7, MUSTN1, TRPV2, RHEBL1, RNF32, HSPA1A, TMEM231, USP51, NAP1L5, PRR15, KCNMB2, SAP30, ZNF491, ACRBP, SLC46A2, LHX2, GJC2, H3C11, MEF2C, ATAD3A, CORT, KCNH2, INHBE, OR1J1, CFAP92, RSRP1, KLC2, SLC8A1, UBTF, ZNF780A, DMP1, ENHO, TSPAN12, MDH1B, TMED6, CAVIN3, SLC29A1, PNMT, OASL, NXPH2, METRN, NKX2-5, NEK6, PTDSS2, GAPDHS, ECH1, TSACC, COLQ, FZD4, RIBC2, PLAAT1, IGSF6, FN1, CFAP119, ZNF337, NLE1, ZBTB12, MPL, MAB21L1, SRPK3, PFKP, MMP16, H1-3, DHX34, H2BC14, PCDHA11, LRRIQ4, TSEN2, MIF, ARMC12, BMP4, LRP3, SLC1A3, OGN, SLC33A2, FJX1, ZNF284, NBPF15, GNB1L, CRACR2B, PIMREG, CALHM2, PARP4, NPSR1, ZNF823, TWIST2, CCDC159, ERMP1, FBL, PSIP1, NRL, YY2, LPCAT1, C12orf76, CTRL, LBR, SPATA13, FLOT1, C9orf43, CDKN2A, ZFP62, GYG1, RRM2, MUC6, HMCN1, EXOC3L1, METTL26, TRABD, CHST10, LDLRAD2, TCERG1L, SLC7A9, FAM3C, KIAA1958, MCMDC2, TNN, GPR21, ELAVL3, TLCD5, SLC23A3, FOXD2, AGAP4, SYNE4, RSPH10B2, ZNF404, NRIP2, CHAC1, DCST1, POU4F3, FCRLB, EYA1, FDFT1, ECM2, KLHL33, HMGA1, DUSP2, ERVFRD-1, RRP12, MT1G, ACTL8, PAQR8, GLRB, RTP3, ACVR2B, LRRC19, TRABD2A, GKAP1, RPL21, DMRTA2, ELN, NTN3, H3C3, SLC39A4, DHRS13, LRRC69, IFNE, TAS2R13, HEXIM2, HMX2, ALDH1L2, FOXK2, CHN1, PSAT1, FAIM, CPA5, TAS1R3, H4C1, RP1L1, PTRH1, GRSF1, TEDC1, ZNF419, C12orf42, NPFFR1, TFB1M, BOLL, CCNE1, ADM2, TRPC4, ZNF160, ANTKMT, MAP1S, CEP83, DDIT4, QRFP, TCFL5, TIMM10, SYCE1, CNNM1, CACNG7, KCNN2, SORBS3, EID3, CCDC116, ZNF90, PATE2, TMEM74, CHRNB2, TUBB3, BCAN, ALKBH2, JPH3, TMEM160, LCTL, SIGLEC16, LIN7B, LHX3, RGS17, PALD1, RUMY1, MSS51, PNPLA2, NABP1, ADAMTS12, RPF1, KCNC1, SWT1, FBRSL1, CHST4, PLPPR1, FBXL16, SSBP4, ADAMTS16, ADAM22, CPNE7, FAM221A, PPM1E, CTU1, AANAT, BORCS6, WFIKKN1, SIAH3, ZNF2, CCR3, CCNL2, MEGF11, C5, PHGDH, RBP5, CIC, GNG2, SLFN14, DOK3, CASP3, DNM3, MT1E, SLC27A5, ACTN2, MPST, CLDN18, SLC2A11, C1QTNF8, TRMT61A, SERHL2, FOXL2NB, KHK, TOMM6, LRFN1, STPG3, ARHGAP9, PGGHG, MMP23B, FAM167B, DUS1L, CNFN, CARD9, KLF15, GPT2, COQ8A, CASTOR2, KCNE5, RNF220, ZNF816, TOX2, LBX2, ZNF235, TMEM201, SPIN2B, LSMEM2, ABCD2, SLC2A13, CD27, HTR2B, GCAT, H4C13, ARL17B, LSAMP, SLC4A5, CTXN1, RIMBP3, CTF1, ZNF771, CENPV, UGT1A5, TIGD4, TTLL12, CLDN20, KCNQ2, IL9R, AKNAD1, ZBTB20, FGF2, ACTL10, DNAJB7, ACTA2, DRAXIN, NALF2, OMG, IL17D, IL1RAPL1, ALOX12, HBA1, MAGEA8, ZNF701, CIMIP2C, KRT83, ZNF837, SLITRK6, RHBDL3, NODAL, CCDC78, PDLIM3, RNF126, HCAR1, DHRS3, EPHA3, ARHGAP6, ECE2, FASN, EXOC3L2, KCNG1, NPAS4, TMEM216, C19orf38, EMX2, PRAM1, STPG4, ZFPM1, MNX1, ZSWIM3, OR10AD1, APOBEC3H, GOLGA8B, HS3ST3A1, ZDHHC11, KCNF1, BCAS4, TNFRSF13C, ETV2, RPL13A, TEDC2, SMIM29, PRH1, GNMT, SPIRE2, ADD2, TSSK1B, MAMDC4, HS6ST2, H2AC20, TXNDC2, NPB, DDTL, XRCC4, RIMBP3C, CCDC40, DDT, FBN2, PHKG1, PPP1R14B, NPPA, AVPR2, CAMKV, SP8, SNUPN, BPIFB4, HSF4, SLC25A52, COMMD4, GNG4, EN2, ADARB2, MUSK, ENC1, PDXP, GUCY2C, GNRHR, ANKRD22, S1PR4, RTN4RL1, BCO1, SLC26A2, SAPCD2, NR2E3, DPYSL2, MYBBP1A, FER1L5, PDE4A, PEAK3, DIO1, PKMYT1, UFSP1, GATA3, GARNL3, CHDH, DPYSL3, CDT1, PCDHGB5, PLAGL1, CD37, ABHD17A

Column: 13073_2018_545_MOESM2_ESM.xlsx-Pattern_Marker_Genes-Unnamed_2
Genes (937): MAGEB6, ST8SIA4, ST8SIA6, AADAT, COL11A2, CPEB4, TUFT1, SCNN1B, CNTNAP5, OSBPL5, TBX4, LEFTY2, FKBP5, TDO2, PCDHB14, CDK20, SLC6A16, BIN2, HCN2, SLC10A7, DAAM2, SPATA7, CIMAP1D, CELF6, MSANTD1, SCEL, ZNF221, PCDHB15, PCED1A, LEF1, DCAF5, SPATA6, RGPD3, ZSCAN30, EVC2, CCR1, AXDND1, MSGN1, FAM90A7, ZNF141, OR2A1, DIO3, NAP1L2, GDPD1, SH3TC1, C17orf107, RPGRIP1, NR3C2, APBA1, GASK1B, BTBD18, ZFP36L1, CHRNE, KCNMA1, NEXMIF, AHNAK2, CGB8, CHIT1, SNCAIP, CYS1, FAM90A1, ZNF540, ARLN, SPTLC3, DUOX1, ZNF699, NOS1AP, RHOU, MARCHF1, APLNR, TFAP2E, VSIG8, CSPG4, C9orf153, KAT2B, CFHR1, VSTM2A, KRT6A, SCARA5, SLC5A12, NEUROG2, ALOXE3, OR1Q1, DRD5, ZNG1E, LNX1, VSX2, PADI1, ENPP2, OSBPL6, TMEM129, PLAG1, PCDHGA7, SLC16A11, NDST3, CLEC17A, TC2N, ABL2, TMOD4, SEL1L3, C1orf94, RSPH4A, FLT4, ONECUT1, NYAP1, TMCC2, PROK1, CPT1B, MAGEE1, SLC25A21, PCDHB16, FCER1G, GUCA1C, CFAP184, PPA2, ZFYVE1, CYP46A1, DLEU7, FOXA3, CTSW, SDC2, SLA, MAN2B2, EIF4EBP3, UGT3A2, H1-5, TLR6, PCDHGB3, TSSK3, DNAAF4, ZNF219, DKKL1, TDRD9, ZNF709, DMTN, TMEM169, ABHD1, PABPC4L, SEMA5A, KCNJ1, NPNT, GSTCD, CCDC39, ZC2HC1C, CRISP3, ZC3H12B, CAGE1, EFNB1, AK9, DYDC2, RIMS3, SLC25A42, NEK11, H4C2, PJVK, SEPSECS, FSTL3, ITSN1, KCNAB1, IDNK, NLRP4, LAMB4, NOXRED1, SLC7A8, ALPK1, UCP3, GJA4, GNAT3, LRRC73, LRRC37A3, EPB41L4B, PCDHGA6, SLC4A4, WDR1, GNPDA2, IDUA, GAP43, DLK2, SEC14L2, BBOF1, ERG, TET1, AHSG, ZPLD1, SPACA4, TUBB8, TSNAXIP1, SLC25A34, CARF, GAB1, ABCC2, UNC79, USH1G, FGFBP1, SLC35G5, ZNF287, TP53I11, TMEM185A, PROM1, CCNG2, GPRASP3, ALS2CL, LPAR5, ZNF595, CDH26, CYP2D6, FAM151A, RBPMS2, NMNAT2, TMPRSS7, FOXH1, RIMS1, ECHDC2, LYST, LRGUK, GNG3, NALF1, SLC4A3, IL12B, SPRY3, KRT9, C1orf21, TRPV3, CXorf58, SYTL4, LOX, ABCB6, CNGA4, SIRT4, RASD2, RAB19, PILRA, PIM1, TUBA4B, PSTPIP1, PTPRZ1, CFAP46, H2BC11, ADAMTS4, CEBPE, ADH5, ZFP37, PDGFRA, SLC6A11, PCDHB8, POPDC1, ZBTB1, CYP19A1, SLC6A20, SCN4B, PCDHB13, PMFBP1, CLN5, H2AC6, PIGG, ZNF718, CRMP1, C1orf210, DDX60L, GSDMC, SEC16B, TREML2, H2BC12, SLC24A2, SLC30A4, NEK5, ASIC3, RGPD5, OR51B4, OR11H4, EN1, NAIP, PBLD, DLGAP3, TP53TG3B, WNT11, PAX1, PKIA, CPQ, PCDHGA10, ACKR3, TMEM45A, SHISAL2A, LHB, SNX29, ECM1, ZNF844, CFHR3, SLAIN2, ZBTB34, SLC39A8, SPON2, PSORS1C1, FBXW7, HRCT1, LACTB, DPF3, FAM110C, CD302, ADAM28, BACH1, SELL, MAGEA9B, RAP1GDS1, PPFIA4, JAKMIP3, DOCK3, FBP2, ZBTB32, CDKN1C, CLIC2, C6orf58, NFASC, CCDC17, GPRASP1, EPHA6, CTSE, EFCAB5, RNF103, SCN2A, RNF112, LEKR1, FGFBP2, MAP3K7CL, RBM11, LCE5A, PLPPR5, ZNF71, NEUROD2, NCALD, SEC14L4, GNG13, CACFD1, NRG4, LHX6, DNAJB5, MAP4K1, IL15, GPHRB, PKHD1L1, KIAA0825, CMYA5, ABCA5, CFAP96, GJA9, STRIP2, SLC17A7, PCDHGA5, CPB2, ZNF521, ESRRB, TTC23L, BHLHE40, CRYM, ZYG11A, ZNF548, KIF26B, PYGO1, LRRC23, FBXL7, TMEM154, FLG, PCDHB5, PAPLN, ENPEP, CENPE, LCORL, UNC93A, DUSP19, XYLT1, TSPAN19, RALGAPA2, ATP1B1, CHSY3, PIK3CG, RINL, CHST5, PAQR7, DDC, TINCR, RADX, ST3GAL1, ZNF546, ARHGEF6, GPR39, FBXO15, ADGRL3, TRIM71, ZNF569, CFAP43, TMT1B, CDK5R2, HOXA6, CYP2E1, CPEB1, SPAG17, LRRC37B, OR1J4, NDRG1, VSIG1, RAB15, MPP2, TNFRSF10C, MCL1, CDR2L, FRMD6, FCN3, ARMH4, CCDC149, PSORS1C2, MEIOC, TENT5D, SLC16A2, PPP1R1B, DPF1, PTPN21, LEAP2, TMCO5A, HTR6, AQP6, RAPGEF2, APCDD1L, SYNE1, PFKFB2, ZFYVE28, ZNF474, HESX1, LRFN3, WNT2B, KCNJ5, ASTN1, LYLDT1, ZNF43, FAT4, SACK1A, KCNK4, FOLR3, LTB4R, SYCE2, CFAP61, ADRA2C, GRIK1, LRRC66, TLL1, ARMCX1, IL17RD, RNF222, CSRNP3, ALG11, TAS2R60, CC2D2A, ME3, CALML6, LHX9, SH3RF1, TET2, BOC, PARD6G, SULT1C2, MAP7D2, SRRM3, PKDREJ, ZFAND4, MRC1, PDE1A, CCL25, SMIM24, HPD, ABHD4, RTL9, SHISAL1, SNURF, TMEM217, NKX2-8, PCDH8, THBS2, CAMK2A, LIPI, SPEF1, RELL1, CRABP2, REC8, TBC1D3C, POGLUT2, SLC24A4, GLRA3, TNR, PEAR1, CYP2R1, RAB27B, LTB4R2, PTPRCAP, SDS, SH3BGR, RNF128, APBB2, NCF2, FEZF1, SUSD5, ZNF878, SIRPB2, SNAP25, LRP2, BNIP3, THSD1, FMNL3, GAS2L2, KIT, XKRX, HERC3, ANK2, HPCA, NKX3-2, C4orf33, VAMP5, GALNT16, C1QTNF4, CAPS2, SLC35D1, NTNG1, FNDC7, KBTBD8, ADCY6, ALDH8A1, RASSF2, SIRPB1, RDM1, NOCT, ZNF391, IL31RA, ZSCAN10, ADAM21, SYNDIG1, MYO1A, ABI3BP, SLC5A10, DGKI, H4C4, SLFN12L, MYH10, PCDHB6, KIF5A, ZNF177, C20orf144, ST8SIA1, HEATR4, LRRIQ3, SYPL2, DHRS9, FMO4, GLRA2, PAQR6, IGFALS, DYNC1I1, CD83, CCDC148, DNMT3A, NRK, ANTXR2, CHRM3, SNRPN, S100A16, SESTD1, CAB39L, CCDC7, SLCO1B3-SLCO1B7, MYL5, LMO1, FAAH, GRM1, NREP, ATP7B, MYO3B, CSTL1, LZTS1, CCDC110, TGFB3, CFAP57, TENT5B, ARRB1, ZNF827, KLHL10, MAGI2, C14orf132, CD5L, GFAP, JSRP1, PCDHGB2, SAXO2, BCHE, AMH, ADTRP, EML1, CAPN3, KSR2, COL10A1, HOXD8, HSFX1, KRT71, MCUB, NFKB1, PCSK5, SCN11A, CRACD, SLC31A2, ELMOD3, COL24A1, FLRT2, PDE4C, NSG1, PLXDC1, DENND5B, BBS5, RAPGEF4, KLHL41, ADAMTS3, C1orf116, EXD1, PPP2R2C, LRRC39, GALNT2, NSUN7, TRAM1L1, ERAS, PTCH2, TMEM74B, PCDHGA8, C22orf23, ADORA1, ADGRG2, EPX, RHBG, ITGB8, HES1, PRR29, F10, RCAN1, C3orf70, GPR61, ZNF599, INHBC, CHRNB1, GPR155, PDE7B, LIG4, FNIP2, EFCAB10, DCX, BMP1, TUBAL3, MBOAT2, GPR50, CIMAP3, CTXN3, NEO1, VASH1, BCAM, ZBED2, DNAJC28, GPR19, MYBPC2, KCND3, BEAN1, AGBL1, PAX5, KRT14, FAM78A, CALCRL, DDX60, BBS12, CD160, ODF4, S100A2, ACOT1, FLRT3, APLF, KRT222, STXBP6, PDE4DIP, CFAP47, FGF7, LAG3, BNC1, TFEC, MAOB, SYT7, SERPINB5, IL6R, ST3GAL6, GPM6A, GMCL2, NLRP11, TEX12, BDH2, ZNF534, IFNW1, CREG2, ABHD18, DZANK1, CHRM1, GPR137C, ADH6, NIPAL2, OLFM2, FCGR1A, SHISA7, SCN3A, INA, PSAPL1, EPGN, WFS1, PADI4, SLC25A35, MFAP3L, LYG1, SLC22A17, FCRLA, ROPN1, ROPN1L, PRKAG3, SYT13, CCDC163, CD4, CALCB, SPATA18, CSN3, GRM8, SIRPA, C10orf67, KCNV1, SACK1G, ZNF85, RYR1, PRMT8, LRRC3, ATP10D, GRK7, NPY1R, AQP10, CACNA1C, HOGA1, ZBTB46, HIPK4, GRK4, WNT7A, RORB, BAAT, DLGAP2, STARD8, ZNF705A, H2AC12, SLC49A3, PCDHGA3, MEGF9, WNT9A, RNF17, TMPRSS9, PTPN20, TMEM100, CTAGE1, FAM171A2, TAGAP, SPATA45, ADM5, C2CD4C, CD33, MBD5, KRT5, BANK1, PER3, HSPA12B, PCDHB9, LRRIQ1, MSMO1, FRYL, CALHM5, KLF10, ENTPD7, HOXD4, LAMA2, CHN2, ITGB6, MROH8, ACSM1, HTRA1, PCDHA13, SMTN, SHE, HAVCR2, CNTN5, CA14, TAS2R43, GDPD3, COLGALT2, NELL2, PLXNC1, IHO1, C2orf72, ARHGAP24, HKDC1, FLVCR2, NOX1, DMRTC1B, CHRFAM7A, PCDH18, CXXC4, H3C8, TDRD6, POU3F1, VN1R1, PNPLA1, ADAM32, SLCO1B1, WNT5A, ZNF385B, PHF11, RP1, ANGPTL1, DNAAF11, EML5, TENM4, PAX9, CGNL1, PLCH1, SCN9A, PCDHGA12, CORIN, CGB7, ADPRH, KIF27, ZNF721, SPOCK1, TBC1D19, SLC9A2, HSFX2, CDH11, RTN1, NIPAL1, PLB1, TMED7-TICAM2, TBCK, CATSPER2, C6orf163, NCAM1, KLHL32, ENO2, EQTN, NCKAP5, STAG3, PCDH9, PPP1R16B, CMTM2, LRRK1, OLAH, MTURN, CDKL3, SLC22A11, MCTP1, ELOVL4, SLC25A45, CD86, HSPB2, RASSF9, SMAD7, TRMT10A, CCDC87, OPRM1, TLR1, JAZF1, S100A1, PLIN1, CLCF1, TRIM67, DOCK8, PDE6G, WDR93, PLCL1, H2AC21, INSC, NLRP9, PLAAT2, NTS, PTGIR, YOD1, PGM5, RUNDC3B, CSNK1A1L, GJA3, ZNF382, SGMS2, PGBDF, SOX30, FHIP1A, PPP1R1C, LRRN4CL, CYP21A2, POPDC2, CDKL5, SLCO6A1, KHDC1, KCNC3, CRYGS, AMT, GABRE, FIGNL2, OXTR, CCDC144A, BLNK, ANGPT4, MLF1, CR1, CCDC54, NPAS3, BTC, NLRP12, LGMN, PXT1, PCDHA1, STARD4, COL14A1, PLCXD2, GAL3ST2, NGEF, SCD5, PDLIM2, KIF17, EPHX4, C2orf81, MANBA, CTSV, TUBA3E, STON2, CLDN14, DNAI3, H2AB1, ANKFN1, SLC2A5

Column: 13073_2018_545_MOESM2_ESM.xlsx-Pattern_Marker_Genes-Unnamed_3
Genes (1123): SLC26A4, IL11RA, ANO3, MIXL1, IGFBP1, CACNA1I, RTP4, CES4A, C20orf203, KLK8, MT3, MAP3K8, IGFBPL1, RAD51AP2, SORCS1, NECTIN4, CEBPA, GPR173, TNFRSF11B, RASL12, MTUS2, MUCL1, FOXC2, FRY, SOCS3, ACSL1, BCL3, HJV, YPEL2, EHF, ZNF211, CLEC1A, AICDA, LMNTD2, KRT33B, HSD17B14, ANXA13, TPK1, ETV7, ZDHHC1, TBPL2, TNFAIP8, C3orf18, FXYD3, YBX2, FN3K, TAMALIN, RAB3D, SYT5, FAM124B, HHIPL2, PCCA, CDHR3, CAMKK1, MLIP, FOXN1, MAB21L4, M1AP, CCDC30, BCAS1, SERPINF1, EDAR, ZNF717, PIPOX, FOXD4L6, ABCA9, UBA7, RGS9, S100A6, MMRN2, ALDH3B2, KRT74, SCGB2B2, CTSF, SNX31, SERPINB13, IFIT1B, GIMAP1, ACR, KLK10, DSC1, INSL3, CORO2B, PRKCB, SELENOP, LYPD6B, OR10H1, BDKRB1, LOXL4, DDO, CD5, TEF, FNDC4, GPR37, CD93, SLC12A3, PRRT2, PRX, TP53INP2, ZNF862, THBD, KLF2, SVOPL, CLEC4A, LPA, GUCA1A, ENTPD3, DSC2, IL22RA1, TTLL13, WIPI1, MTTP, CLIP4, SULT2B1, SSX1, SERPINA10, SLC38A3, NHLH2, PNLDC1, UAP1L1, EGR3, PIWIL2, POLR2J3, RETREG1, CCNA1, FUT3, ASCL2, NCOA7, DACH2, HYAL4, FXYD6, ARHGAP4, IL34, CASP14, NTSR1, CFLAR, UBQLNL, GRIN3A, SPRR1B, PRPH, CFAP144, FXYD2, AQP3, RHOF, ADAMTSL4, CTSO, SERPINA11, GLIPR1L2, PTAFR, GK, AKR1B10, SSPN, TNFSF10, KLHDC8B, NRARP, GPR152, LTK, TCEANC, CHRNA6, POU2AF1, PTGIS, B3GNT8, SKAP1, TMEM8B, VWA2, PECAM1, MAP3K19, SEMA4G, KYNU, IL37, IL10RA, IGFL2, DENND6B, GOLGA6L10, RBM44, CKM, RSPO4, FAM178B, FRZB, NR4A3, RASA4, SERPIND1, GRIK5, SYNC, PCSK4, RGS4, STRC, KLK9, PLEKHH2, RHOV, PGR, PTGR1, BHLHE40, SAXO5, OLFML2A, CACNA2D4, WSCD2, AQP12A, SLC22A15, MLPH, SLC9A3, CNGA1, STK17B, GPR37L1, HAPLN2, GGT1, CLMN, TNNC1, FSD2, TIGD3, KLRC3, PDZD2, GSDMB, FRMD3, STAT5A, DOC2B, ATF3, CYP4F2, NR2E1, ACYP2, ITGB7, C2CD4A, GCNT3, SLC16A5, FBP1, PKIG, DENND3, HBG2, FAM25A, FCGBP, TEKT3, DES, SLC2A8, LDHD, MAFB, CASZ1, PLA2R1, TNFSF14, NWD2, PRSS3, TNFAIP6, OPLAH, ITGAL, TLCD3B, ASPRV1, KLF8, TSPAN11, IFI27L1, KRT78, CDNF, RNF144A, AMOT, ZNF703, PDIA2, TPPP, KLF3, C4orf36, ALK, BHLHA15, IRX4, PPP2R5B, ADGRD1, SMIM14, BTG4, GFRA1, DENND2C, PI3, RPL3L, RALGPS1, CAPN14, SERPINA5, HCAR3, RGS2, CARD14, DHRS12, TGFBR3, SYNGR4, SPMIP5, KANK3, KCNB2, GDPD2, CLCN1, SP6, PLSCR4, TMPRSS4, GMFG, SLC37A1, SH2D3C, CROCC, CD72, RHOH, PYHIN1, DEGS2, NINJ1, TNFSF4, ADIRF, CITED1, LIPC, ABCG4, FOLH1, IGIP, TRIM69, PKIB, GTF2IRD2B, MROH7, PURG, NOXA1, CDH16, MFAP4, KEL, BTG2, TYMP, PPP1R36, PKP1, SIPA1L2, TTLL3, ID2, SAXO4, ITPRIPL1, PLEKHA4, ZIK1, SLC44A4, ZSCAN4, PROM2, ZNF554, PRSS50, ACSS2, AXIN2, GRAMD4, SIAE, SPAG4, INHA, CNIH2, BRS3, RASSF5, POU2F2, HAS1, VPREB3, ZC3H12C, BCO2, CACNA1A, MAFF, TMEM220, CCDC8, PDCD4, PIP5KL1, YPEL4, B3GALT4, PARP15, ST8SIA2, HSD3B7, HSPB7, EPHX2, DRC5, SH3RF3, UPRT, ZSWIM5, P2RY8, ST6GALNAC4, NRN1, SULT1A1, ERO1B, UPK1A, ZC3H12D, GPR55, KLF9, CRYAB, NIPAL4, IQGAP2, FABP3, HLF, WDR49, ARL10, PI15, CALB1, TYRP1, ADAMTS13, BRME1, A1BG, DENND1C, MSMB, TMEM45B, ANKRD35, TLR5, CBY2, MBOAT4, OSGEPL1, GRHL1, ERN1, IGSF3, TRAF3IP3, CA10, ATP2C2, AS3MT, EGR2, NOTCH3, PMEL, LRG1, BTN3A3, OCA2, SCNN1D, TTLL10, ADRA2B, PRRX2, PNPLA7, TMEM132A, ACBD4, OOEP, RAET1G, SLC25A18, HEYL, MYCL, ST6GALNAC2, PLA2G4E, STAT4, TEX101, SECTM1, VHLL, ARHGAP30, RAPGEFL1, WDR86, IFI44L, SERPINF2, PARVG, SPMIP8, CELSR2, CFB, NLRC4, KRT77, MEIOB, STON1, PBXIP1, FAM20A, PLAU, TMEM150C, YPEL5, SNAI3, VAT1L, SPDEF, ADHFE1, FMOD, PKHD1, HES2, RNF122, MASP1, CHRNA9, PLCD1, TESK2, PTGER4, OTOF, VANGL2, PCDH15, POLN, CDKN1A, IKZF1, RSPO2, PRUNE2, SMTNL2, OAS1, RAP1GAP, MAPK13, CES1, MN1, OTOP2, PDZRN3, SORCS2, GLT1D1, TNNT3, ZNG1F, GABRA2, EFHC2, C11orf65, KLHL6, WFDC1, DNAI7, NMRK1, NRXN1, CYP1B1, C1QTNF12, SEPTIN4, GALNT9, DNAJB9, SPATA1, ATP2B2, CGREF1, DPP6, SLC2A4, SPTSSA, ELSPBP1, GNAL, ZNF660, FADS6, TMEM37, KCND1, CPAMD8, ITGA2B, FGR, RAB33A, GNAT1, ZBTB7C, IGFL1, MMP25, LEMD1, POU5F1B, ADGRE2, MAML3, KIAA0513, CSRNP1, SIX3, TCEA3, PCDHA4, PODNL1, GPR15LG, PXMP4, YPEL3, C1orf226, CPEB3, VCX3A, ZC3H12A, SLC23A1, CHAT, HCFC1R1, TRIM10, SKOR1, DUSP5, SOWAHC, COLEC11, EDA, HYKK, SLC39A2, UNC5CL, ASPA, RIPK3, MAP9, SLC16A3, BAALC, LHX8, KHDC1L, FGF9, ZMYND15, FBXO32, SIDT2, SGPP2, SLC47A2, NEFH, TNFSF12-TNFSF13, TNFRSF14, EIF4E3, BAIAP3, C1QTNF3, MESP2, IL20RA, SERPINB12, AGR2, LGSN, PABIR3, ATP2A1, SOX7, PTPRH, RBM46, KLRC4, POU2AF2, ATP8A1, IRF7, ISLR, TTLL1, IFITM1, DQX1, TMEM52, GPCPD1, OXER1, GNA14, RGS14, IL40, LRRK2, JAK3, MUC5B, SLC26A9, CECR2, EFNA1, RXFP4, HECW2, DLG2, GLDN, SCD, KCNE3, CNTF, OVOL1, PLIN2, STARD5, ITGAM, ANKRD34C, SLC2A14, GIPR, LYRM9, IGFL4, ANKK1, PNRC1, ADAMTSL2, PPP1R3B, KANK4, FGFR3, MAPK10, CRAT, PPP4R4, GSTM2, EFNA3, ACE, IRAG2, ZNF846, ENTPD2, CLCA4, ART5, CTSS, SLC9B1, HTRA4, NT5M, CHGB, LRRC75B, RNASE4, LAX1, ASAP3, GRIN2C, ANKRD29, CWH43, HS3ST6, CLDN2, TSPOAP1, TLR9, DAPP1, SPATA4, TAS1R1, RNF39, TMEM178A, IFI27, BHLHE41, HOPX, HLA-G, GUCA1B, KLHL15, CD99, CYP2C19, TMC8, MMP7, LST1, XCL1, CERS4, CA11, UTS2B, BHLHE22, SYN3, OTOA, BARHL1, DMGDH, CDON, POU2F3, HNF4G, C10orf90, KLK11, PCDHGA9, UGT1A7, SELENBP1, BGN, PHACTR1, SYT6, ALDOC, FABP4, MTSS1, GPNMB, SFTPD, TSHZ2, PRSS27, BAHCC1, NLGN3, GPLD1, CATSPERG, NPTX2, AK8, KLHDC9, LY6D, AVIL, THEM5, PLA2G10, TMPRSS3, ADGRG4, LOC728743, FGF11, CCL22, N4BP2L1, NEURL1B, HHIPL1, SMOC2, RGS6, SERPINB1, MAF, TMEM38A, LMF1, HVCN1, CRACDL, HBE1, CLYBL, CYP3A5, PLA2G4D, BTBD8, GDF6, OTUD7A, KLHL24, SLC6A2, PLEKHA6, S100A14, TRIB2, ABCG5, KLHDC1, NIPSNAP3B, SAT1, MINDY2, FAM43A, ADGRG3, PARD6B, H2BC17, PPEF1, PLA2G1B, C10orf105, NR4A2, SV2B, CALML5, PNCK, VSTM5, B4GALNT3, SERPINB4, UNC13A, RDH16, PPM1M, LTF, SPINK2, SLC4A8, PEX11G, ABCA1, SEC14L5, NFATC4, GCHFR, XKR6, OR7D2, VWA7, TRIM2, TXNIP, KRT6C, VILL, NLRC3, ARHGEF10L, ZNF467, SAA2, LUZP2, CRELD1, ARHGEF37, NUDT10, CHRM2, GPR82, UBE2NL, UNC5B, SLC16A4, TBC1D3G, ADRB2, SYT15, SEMA5B, CASR, KRT3, CDH22, SARM1, ARMH1, WNT4, GAS1, IMPA2, TAS2R20, HDAC5, FOXE3, DLX2, ZNF285, SLC51A, GABBR2, SERPINB3, ACTA1, TNXB, MPZL3, NOTCH4, KLK13, HNF4A, GRAMD1B, CDHR2, PRRT3, TENT5A, SYNGR2, CBLN3, ADCY4, ZG16, THSD7B, ID4, TMEM61, NTMT2, CCDC177, ACAN, WAS, SPATA32, ZBTB43, NFKBIZ, PIK3IP1, HES5, ANG, MYCBPAP, TPPP3, CXCL8, EFEMP2, DDIT4L, SLC9A5, SRL, SLC25A47, FCGR2A, NKAIN2, GUCY2D, KCNG2, TLR10, IFIH1, S100A4, DHH, TBXAS1, CCK, LGALSL, C11orf86, CCL3, CA12, GGACT, PXDNL, PACRG, FAXDC2, ARHGDIG, EPHB3, MYO1F, NMUR1, ENPP5, SCN1B, RGS11, SLC34A2, OR4F21, CCDC120, ARSA, FAM107A, ADAMTS8, HCK, CREB3L3, SBSN, FSTL4, TRIM31, SRGAP3, RSPH1, ITGAX, HSBP1L1, SAMD11, TBX21, IFI6, ZFP2, CDH23, CYGB, THAP2, MAGIX, FAM170A, OR52B6, ESPN, EGLN3, LYNX1, RASSF10, PAQR5, SIGLEC1, LIPE, AMN1, RGMA, MESP1, FA2H, GGN, AKR1C1, SACK1E, CLGN, LEPR, H2BC5, DLX4, OR13A1, BMP2, PPL, ECHDC3, ERRFI1, BARX2, PCARE, CPXM1, HOXD1, NYNRIN, GUCY1B1, FOXO4, LMOD2, ZNF843, HBEGF, NR4A1, FUT2, KRT32, MYCN, MYO15A, TENT5C, INPP1, PGPEP1, FSTL5, TSBP1, CCNL1, PDZD7, CASQ2, H2AC18, CBFA2T3, ZNF568, ZBTB16, TRPM1, CARD16, H2AC8, EML6, OTOP3, NMNAT3, CIMAP1B, CAPNS2, SEMA6C, GNGT1, ZKSCAN7, STAC3, PLIN5, CYP4F11, HLA-F, SHF, GSG1L, ITPRIP, CREBRF, GATA6, TP73, GPR62, FAM151B, TNFSF9, CYP4X1, CCN4, LRRC25, NUTM2F, KCP, LIPH, COL21A1, GPR4, PDE9A, ATAD3C, LXN, TBC1D9, CALCOCO1, CD7, DBP, HES6, AK3, KLF5, SLC5A9, ASB2, TTC39A, SP7, QPRT, DSG3, IRAG1, PRSS33, MEP1B, CCDC88B, CPNE5, KCNK5, TLX1, LMTK1, TLE2, PRAME, ANKRD9, DHRS1, SLC11A1, COPZ2, MAPK15, LURAP1, ENTPD8, COX6B2, SPATA6L, SLC5A5, POU5F1, ST6GALNAC3, FASLG, PKD1L1, TRPM2, C1R, MUC1, GABRD, TCAF2, RAB41, FBXO24, HOXD3, NPAS1, ZC3H6, PHEX, DAPK2, RUFY4, PLCH2, KRTDAP, MAOA, TIMP3, VAX2, SQOR, RGCC, TAT, MAB21L3, GRID2IP, IL1R1, H1-2, C16orf86, GRHL3, LRRC4B, IVL, GHRL, CCL24, CRYL1, IGFBP5, PADI2, PLPPR2, GBP2, STRA6, ECT2L, TGM1, PTCHD4, CAMK2N1, CD300LG, SERPINB9, PLAAT4, TMIE, TLX2, IRX5, NRBP2, KNDC1, MAFA, EFHB, RASAL1, LYL1, RSPH14, MAP3K5, RIPOR3, RHCE, HSPB9, GGT6, ADGRD2, THBS3, GRIN3B, NFIA, KRT13, PLEKHG6, UNC5A, ANKRD45, GPR84, ARL4D, SLC2A12, CCDC146, SERPINB8, CHST6, PLD1, REEP6, GATA5, FAM184B, ZNF487, H2BC15, PNOC, PRXL2A, ISLR2, KDM7A, ZNF439, JPH4, DUOXA2, RHOB, IGSF9B, GPR146, C2CD4B, IMPG2, WNT6, TRAPPC9, KCTD16, OR1G1, PYCARD, MAL, GLUL, PCDHGA11, TAGLN3, UPB1, HAAO, FSCN3, BEST4, ZNF750, HCAR2, MUC13, ZCCHC2, TTLL6, PRG2, AKR1B15, CAPN6, PRKN, ZSCAN31, ST3GAL5, ANXA9, ALPG, CASKIN1, SAA4, OSR1, DNAH10, CCDC102B, MXD1, LGI3, DGAT2, RTBDN, AMY2B, MCF2L, LPO, FOSB, MPZL2, KLK7, ABCA3, ELOVL3, PLLP
